Paper: PMC12818648
Source: Rummagene, which extracts columns of genes from supplementary tables. Genes are given as human symbols even where the study used another organism, and not in the table's order.

Column: pone.0340976.s005.xlsx-Supplementary_Table_1-Supplementary_Table_1_List_of_senescence-related_genes
Genes (87): MAP2K3, CHEK1, FOXM1, CDKN1A, ERCC1, ARG2, NF1, OPA1, NEK4, EEF1E1, MORC3, CGAS, NUAK1, HLA-G, CHEK2, ATR, PNPT1, CDKN2B, MAPKAPK5, ECRG4, CDK1, BRCA2, HMGA2, MAGEA2B, E2F3, LMNA, PDCD4, CDK2, ATM, B2M, ING2, CITED2, KAT5, PTEN, ABI3, PRELP, FZR1, PAWR, KAT6A, BMPR1A, MME, CDK6, CALR, PLK2, HMGA1, MAPK8, MAPK10, CDKN1B, MAP2K6, AKT3, NSMCE2, BCL2, E2F1, PRKCD, MAPK11, MNT, LIMS1, KIR2DL4, MAP3K5, MAGEA2, PRMT6, BMAL1, MAPK9, MAP2K4, ID2, ABL1, MAP2K1, NPM1, IGF1R, BCL6, NUP62, HRAS, MAP2K7, MIF, NEK6, FBXO5, DNAJA3, CDKN2A, BGLAP, CTC1, PLA2R1, PML, MAP3K3, MARCHF5, NOX4, H2AX, MAPK14

Column: pone.0340976.s005.xlsx-Supplementary_Table_1-Unnamed_1
Genes (99): TERT, LRRK2, INHBB, ADRA1A, SLC1A2, DDC, TFCP2L1, SMC5, AVPR1A, BMI1, SRF, TREX1, AGO4, CISD2, SMC6, ROMO1, RWDD1, RSL1D1, ANAPC1, WRN, PRDM2, INPP5D, GNA12, MSH6, CDKN2D, WNT1, ANAPC7, RAD54B, EDN1, LEP, CCNA2, ZKSCAN3, ANAPC2, ANAPC16, COQ7, ANAPC11, GHRHR, CDC27, TH, HELT, TBX3, AGO3, SEC63, WNT16, ANAPC10, HYAL2, CCNE1, CBX2, SIRT1, GNA11, CDK4, CEBPB, SOD1, CDKN2C, YPEL3, SERP1, CBX8, RAD54L, E2F2, CBX6, VASH1, ANAPC4, CDC23, CCNA1, TP63, YBX1, TERF2, SLC30A10, ANAPC15, COMP, RBL1, MSH2, AVPR1B, ANAPC5, AGO1, EDNRA, SERPINE1, GNA13, ULK3, GBA1, CRYAB, ACD, SPI1, CABIN1, CDC16, IDE, ZNF277, CCNE2, TBX2, ARK2C, NR5A1, ASF1A, ZMIZ1, CDC26, CXCL8, TWIST1, CBX4, TP53, ZMPSTE24

Column: pone.0340976.s005.xlsx-Supplementary_Table_1-Unnamed_2
Genes (97): NFKB1, H3C4, H3C15, MDM4, H4C14, H2BC10, PHC1, KDM6B, H2BC14, H4C11, H3C3, ETS2, H4C6, H1-4, H2BC6, H4C1, H4C12, IL1A, H2BC8, H1-5, EZH2, MAPK3, IGFBP7, H2BC12, H4C3, H2BC1, MAP4K4, H3C10, MAPKAPK3, ETS1, MAPKAPK2, NBN, H3C1, H2BC12L, EHMT1, H3C6, MINK1, H2AC8, H3C12, MOV10, H2AZ2, H2AJ, H3C13, H4C8, H1-3, MAPK1, H3C11, H2AC20, H3C8, LMNB1, H2AZ1, MAPK7, JUN, PHC3, H2BC4, MRE11, H2BC3, H2AC7, EHMT2, H2BC26, H1-2, EP400, H2BC17, ID1, H2AC4, HIRA, H3C14, H3-3A, H1-1, IFNB1, EED, H4C9, H2BC21, H2BC15, H3-3B, H4C2, H4C15, H4C13, FOS, H2BC9, MDM2, H2AC6, H2AC14, H2BC13, H2AB1, H4C5, H2BC7, ERF, H2BC5, IL6, H4C4, H3-4, H3C7, H1-0, H3C2, H2BC11, PHC2

Column: pone.0340976.s005.xlsx-Supplementary_Table_1-Unnamed_3
Genes (100): RBBP7, GAPDH, TNF, SCO2, PTGDS, PLCB1, CCL27, TNRC6C, IDO2, PRKAA1, KYNU, ENO1, TERF2IP, FOXO1, ELAVL1, SLC2A4, PRXL2B, KMO, EIF2AK4, AFMID, SP1, UBB, TDO2, QPRT, UBE2D1, LTA4H, IL1R2, ACMSD, KLF5, MDH2, TXN, UBC, GOT2, ALOX15, PTGER1, NOS1, UBA52, UBE2E1, HK1, AHR, SIRT5, SIRT2, PTGER3, GOT1, TFDP2, SLC2A1, SUZ12, RELA, RAD50, IGFBP5, ALOX5, TINF2, IFNG, PLA2G4A, LDHA, RBBP4, STAT3, TNRC6A, RNF2, CYSLTR1, PKM, MDH1, GNAI1, UBN1, G6PD, PTGER2, RPS6KA1, RPS6KA2, RPS27A, ALOX15B, GNAQ, NAMPT, TERF1, GNAS, RB1, EIF2AK1, TNIK, POT1, UBE2S, TFDP1, PGK1, VENTX, ALDOC, SIRT3, ADCY3, UBE2C, AADAT, TNRC6B, NMNAT2, HAAO, IDO1, RING1, IL1B, ALOX5AP, LTC4S, ALOX12, TLR4, PARP1, RPS6KA3, SCMH1

Column: pone.0340976.s005.xlsx-Supplementary_Table_1-Unnamed_4
Genes (32): KDSR, PRKCB, CERS4, TBXAS1, MTOR, PTGIS, PDK1, PDP2, GLB1, S1PR1, PTGS2, PTGES, SPHK1, SPTLC1, CERS2, ME1, PTGS1, SGPP1, RPP38, SMPD3, ASAH1, S1PR5, PDHA1, BRAF, ME2, FH, UGCG, SGMS2, PTGER4, S1PR2, PRKCA, DEGS1

Column: pone.0340976.s007.xlsx-Supplementary_Table_3-Supplementary_Table_3_Full_list_of_DEGs_between_AAA_and_control
Genes (981): SMOC2, CCR7, SCARA3, RASAL3, TIMM44, RUBCNL, IL17B, RBP1, ETS1, TBX21, BHLHE40, NR2F1, LAMP5, TEAD3, SPINT2, DMAC1, AKNA, CDH13, TUBB3, SPIN4, SLMAP, TBX2, TUBB1, SERGEF, GNB4, LMO7, IL1B, TRIB1, MGP, PADI4, NCOA7, IMMP2L, NKG7, ARL17B, PROK2, SHROOM3, IRF2BP1, NEXN, CD48, TIPE1, MRPL38, RASL11A, ASB2, WDR45B, PAK1IP1, PARP14, RGS1, CD1C, MT1M, ADH1A, PTGR3, KLHL42, COPRS, NXPH3, PCGF1, REC8, NDUFAF2, TMEM176A, GPR132, PSMA2, TGM2, ANKRD35, HRCT1, CD247, GTSE1, LRRC8A, COPG1, RAB9B, ACAP1, FCHO2, PAFAH2, RLIG1, CXCR5, SLC4A1AP, SNAPIN, DOCK8, LONP2, ARHGAP4, SLC2A14, POP7, HOXC8, KCNMB1, CAPRIN2, CD6, ACADL, LENG8, HPS6, COX6B1, MICOS13, OLFML2A, LPP, RYR2, MTLN, HNRNPH1, KLF15, COX7A1, LRRC57, TMOD1, PARVG, PDE3A, ZPR1, TYW2, UCP2, DOLK, A2M, PTPRG, MANSC1, ITGAM, ANO1, HBG1, CPLX1, ITGA11, PTCHD1, HELZ2, ZBTB9, CYTH4, PCDHB4, AP1G1, GREM1, FCER1A, TMEM120A, CITED4, PERP, GZMB, GJB2, NUP210, TPRKB, CDH3, PFDN6, PCED1B, DOK4, FAM204A, SPSB2, TMEM263, KDM6B, AKAP17A, ITIH4, RPL35A, ZNF77, PRPS2, TMEM154, DEF6, PAFAH1B3, SFRP1, PHGDH, ROCK1, E2F5, SRPK3, PLD5, CENPV, NTN1, NELL2, INKA1, MAN2B2, BFAR, SMAD6, POLG, KNTC1, PAPLN, SCG2, RASD2, RASL12, TTC33, STMN2, P2RY8, RNF170, ZC3H12A, PNPLA7, EFHD1, RAB5C, MRPL12, ADA, SCUBE3, CD22, TIMP4, MMP14, SFRP4, TIPE3, TRIM22, FRZB, SNIP1, NTRK3, PLCH2, FKBP5, ANKRD1, MT1A, KLHL6, PIK3CD, CHCHD6, CAAP1, GFPT2, CYGB, CD7, SYTL1, PRRT1, LRRC47, YPEL3, ZBTB40, PKD1, MFHAS1, PRND, EPC2, ATP1A2, PGGHG, ZNF296, RAB17, DACT3, SAMD4B, ZBTB3, FCRLA, USP13, COPG2, THBS4, CTSZ, STK10, SMG1, IGFBP2, OGN, RIC8B, KCNK3, UTRN, CCDC8, PCDH7, ALDH1A3, BTC, LTA, HMCN1, SAP25, GALNT6, PLEKHG3, ITGB7, LARP6, PTGS2, CD24, COQ8B, TSLIG2, CYP4F11, PBX4, CCL3L3, ARHGAP10, PARVA, ZFP42, MAGOH, PLBD2, FLNC, SLC2A3, ADAMTS8, SELE, CH25H, HES6, PSD4, SHANK3, C5orf46, TASP1, MRPL33, RRAGD, IL13RA2, GSTO2, LCN6, S100A3, TRIM32, DUSP3, IFT25, MNDA, WDR25, CLMP, CD38, NABP2, GALNT15, SLC41A1, STX8, VCAM1, PLN, THBS1, TP53INP1, MAPK4, LIMS2, KLK1, HLA-DPA1, PPP1R26, CST6, QPRT, EPHB6, SNCG, LUM, HCST, CCL21, OS9, GANAB, STIMATE, SPEG, SPOCK2, ZFP36L2, ALCAM, RGS2, FOXD1, SCRG1, IRAG2, ZNF696, TMEM47, SLC47A1, PTPRCAP, TNFAIP3, ICAM3, PDE8B, TIMP3, ZNF12, MYOZ1, PCP4, HSPB8, ZFP91, SIDT1, TMEM223, MYDGF, FAP, TAGAP, HBD, IRF8, NPTX2, CXXC5, RPL39, MTRFR, FAM217B, NCS1, GNG12, CEMIP, GBP5, IER3, SLC35D4, SERP2, MINDY2, MCTS1, ACTG2, HLA-DOA, NHP2, SIK1, ITPR3, CX3CR1, PIGM, IL2RB, C3, NLGN1, WFDC1, RALB, LEFTY2, PIGX, MX2, ASTE1, DENND6B, SLC20A2, ENPP5, ITK, RBPMS2, ITGA10, CXCL8, RPL26, HDC, TNS1, FGGY, CNN1, SGCD, EVA1C, HBA2, SH3RF2, TENT5B, YIPF6, LRP10, KGD4, FICD, CXCL1, RHOBTB3, PMM1, COL13A1, SEMA4A, SNTA1, ACTN4, WFS1, GPR18, PPP1R12C, SLC12A8, ARHGAP30, ADCY9, MRPL58, ALOX15B, MCOLN2, GADD45GIP1, MCAM, TAOK1, BTG2, UBD, PTH1R, SLC35F6, PRRX2, ALDH1B1, FYN, RPL10A, PNOC, CCDC71, C2CD4B, CDS2, ATOSB, OAF, HSPA2, RGS5, C12orf57, CHSY3, SMTN, EGR2, CSRP1, KLHL30, KCNK15, TC2N, SOCS3, CHCHD1, LIMA1, LPXN, GALM, AASS, CXCL13, ARG2, GET3, CDH2, BTN3A2, HBB, TDRD10, TMBIM1, STARD8, ALDH1L1, SAMD9L, SEL1L3, GPR68, GSDMB, CDK12, ADAM8, G0S2, PELI3, CSRP2, TTLL7, ZDHHC18, IL2RG, IL10RA, FZD2, PRICKLE1, NIBAN3, FANCE, SETD6, TNFAIP2, TRIB3, STAMBPL1, CLDN23, TSPAN32, LRRC15, PRR3, CXCL2, RUSC2, SLC1A3, SGCG, PLCB2, FCN1, FXR2, RPL31, CCL8, IL32, LURAP1, MYOT, STK38L, TMEM119, HLA-DOB, MAP3K6, PIM1, RAVER2, MYOM1, CSDC2, PLXNB1, PATL2, CD44, NIBAN1, ZHX3, IER5L, EGR1, CD79A, SLC27A5, DVL3, PLPP7, RER1, GM2A, UBFD1, SLC7A5, CD3E, PPP1R15A, SEMA4D, ZNF416, KIAA0232, CYB5D1, DENND4C, ZNF532, NDUFS5, GON7, MARCKSL1, NR2F6, FAH, ZBED3, EIF4B, CD55, CNTRL, C10orf88, MTHFD1, C3orf70, FKBP11, CD19, MYH11, VPS35L, SV2A, PNP, LRTOMT, POU2AF1, PID1, ACTC1, ADAMTSL2, SHC4, TRIM36, PPP1R3F, IGFBP6, SNX30, KRT7, ADPGK, DLG5, CD83, SAMSN1, ERC1, FAM50B, ENDOG, ZNF277, PLEK, KLHL9, KCNA5, NNMT, OGT, HSPB7, STAP1, MRAP2, ECI1, SH3RF1, RIPOR2, PASK, SMAP2, GPRC5C, DNAAF2, PLCE1, DNAJC19, PRAG1, CD96, CHD7, RAC2, ARRDC5, NBEAL2, PLCG2, JAK1, CD3D, STAT4, HBEGF, KHDRBS3, DSEL, ARSJ, TMEM144, SLC14A1, DIAPH1, MANBAL, GNG7, PHLDA1, ATOH8, HACD1, ROBO3, LRPAP1, SPIB, COL3A1, CCDC107, FAT3, TNFRSF13B, CCT5, CCL2, FHL5, CST7, OSM, SLC24A3, GLDN, MED11, KDM5D, STAC, PEX11A, MOXD1, NLRC5, RPS24, PRKCQ, OSBPL3, TBC1D4, PHF23, TBC1D10C, CPED1, ACTA1, PROM1, TLCD5, PNISR, STAC2, RNF19B, ADGRL2, IKZF4, CBS, MAST2, ZNF540, MRPS28, PSORS1C1, NKTR, TNF, CCNL1, LOC728392, SINHCAF, COL1A1, COX7A2, DHCR24, HLA-DMA, FAM181B, FOSB, SLC45A1, TRANK1, PPP1R14A, FCN3, ZNF343, TIMM8A, IRF4, BANK1, FNDC1, HEY2, RPS4Y2, GPR183, ARID3A, LMOD1, NKD1, ZW10, EEPD1, NSMF, ZNF426, CEP70, CRABP2, THAP10, FKBP10, MAOA, APLNR, H2AJ, PRRT3, MT1X, ARHGAP9, UBA7, MAP3K7CL, FNBP4, PGM5, DUSP5, CRNKL1, BCL11A, CRISPLD2, PLAC8, TCEAL2, DENND1C, EDN1, HSPB2, DENND3, LIME1, HPF1, TMSB15B, HOGA1, SLC12A4, CRYAB, PDLIM3, CLEC11A, LEF1, SSH2, AOPEP, FHL1, THY1, GMDS, COMP, FHL3, FAM114A1, PNMA8A, CARD11, APBB1IP, FERMT2, LGALS3BP, ITGA5, NECTIN3, DNM3, LTB, ACTRT3, TSPAN2, TDO2, C12orf75, GDF15, BLK, TIMD4, EXOSC5, RPS17, JUNB, BACE2, UFSP2, RNASEH1, TPSAB1, MEF2C, GZMK, PDK3, ZBTB47, CD5, TRA2A, FMO1, GK5, FAM110B, PLEKHH3, CERCAM, TCL1A, FOXC1, ICOS, PRRC2C, WDR55, CALHM5, AKAP8L, PRUNE2, PTGIR, FOS, C12orf43, ZCCHC8, RGS16, HOXA4, CCT4, PDGFA, IL18RAP, NR4A2, ETV2, RASGRP1, PLAU, JCHAIN, USP36, NDNF, ENTPD1, ZBP1, ZNF791, SDC2, SPON1, FAM241B, ADH1B, POLDIP2, CR2, REEP2, RAMP1, SRPRA, TUT7, WRAP53, SLIRP, WSB2, PTPN3, MRPL19, FDCSP, CTSG, CRACR2B, DLST, FCMR, SGCA, CD151, ZBTB16, EDNRA, ATP13A1, DMXL2, AVEN, NPDC1, MAP4K1, PVRIG, HBG2, NTF3, UQCRB, TMEM71, PRF1, HFE, ALPL, USF1, HCLS1, SPR, COL1A2, FOXD2, NDUFB10, TMEM123, LIG1, CDKN2AIP, CKMT2, NFIA, CD8A, PACSIN3, APOB, SYNC, ANXA2R, SDC4, PCDH20, NOP16, ITGA8, NPNT, CLK1, TMEM204, CINP, HSH2D, MRPL16, TIGD7, CORO1A, CAP2, FANCG, ZNF25, FCRL3, ZNF649, PPP1R3C, INMT, USP18, RCAN2, DUSP26, MZB1, ELK1, BLVRA, HLA-DQA1, LEPROT, CFDP1, FAM133A, GBP4, MYH10, IL7R, ZNF684, BAMBI, ARHGAP33, SDCBP, CCDC126, ZFP36, IQCN, LAX1, HOXB8, VPREB3, BEX5, POLR2C, CBLN4, ENC1, NUPR1, MYO1F, ISG20, SLAMF1, HIF1A, FCGR3B, ADORA3, ECHDC3, SFRP2, LPCAT3, SORT1, LDOC1, CTPS1, LRP1, SELL, E2F2, PCOLCE2, TRAF3IP3, TLE1, FIBIN, MMP11, CXCR4, ADI1, ALDH18A1, OSTM1, CSPG4, DCHS1, MED1, GCAT, COX17, LIMCH1, FLRT2, MIMS2, MAP9, SNF8, IL6, SLC39A14, DPEP2, UQCRH, RIMS3, LRCH4, ITPK1, ELP4, ARHGEF25, GZMH, STOML1, PCDHB12, TENT5C, RPS21, AMPD1, PCYOX1, MMP9, IFI16, LACTB2, CD69, GEM, ZNF526, EGR3, PLP2, SLC36A4, KCTD10, HERC1, PFKFB3, TMC6, ZNF385D, KHNYN, SBSPON, CD74, NFXL1, DCANP1, PALLD, CHMP4C, ACVRL1, VPS52, TRPC1, TMEM11, CSF3R, DYSF, EPSTI1, JSRP1, CCL4L2, DOCK2, ETV3, PELI1, POLR3F, CD79B, PIM2, FRK, LCP2, CD52, CD163L1, CAMK1G, JAML, S100A4, CADM4, CRIM1, KRT75, NPAS2, ETNK2, PDIA6, SERPINA3, EXOSC4, EPB41L3, KIAA1217, GRIA2, RCSD1, ERLIN1, ALPK2, KCNK17, ZFHX3, TCF7L1, MYRFL, GLIPR1, TENT4B, ITPRID2, B3GNT8, SLC25A4, CCDC190, JPH2, F13A1, PTGDS, CD37, HOXB7, FABP3, GPD1L, ADRA1B, TP53INP2, WWC3, PEBP1, HOXC9, TGFB1I1, PLSCR1, WAS, RAB33B, THUMPD2, SERPINE2, ITGAL, GNG2

Column: pone.0340976.s011.xlsx-Supplementary_Table_7-Supplementary_Table_7_Candidate_biomarkers_identified_by_machine_learning_algorithms_from_senescence-related_DEGs
Genes (10): ZNF277, ETS1, TNF, TDO2, FOS, EDNRA, CRYAB, IL6, COMP, TBX2

Column: pone.0340976.s011.xlsx-Supplementary_Table_7-Unnamed_1
Genes (8): IL6, EDNRA, PTGS2, TBX2, CRYAB, FOS, ETS1, TDO2

Column: pone.0340976.s011.xlsx-Supplementary_Table_7-Unnamed_2
Genes (9): EDNRA, TDO2, PTGS2, TBX2, COMP, ZNF277, IL6, ETS1, FOS

Column: pone.0340976.s013.xlsx-Supplementary_Table_9-Unnamed_5
Genes (42): MYH11, RGS5, NKG7, LMOD1, KCNJ15, BMP6, CD3G, HAS1, MS4A4A, EDN1, CMTM2, FBLN1, TNFRSF13C, STC1, MT1H, MMP12, FCGR3B, CCL14, ITK, SPP1, CD3E, CXCL14, ACTA2, CXCR2, CD3D, MS4A7, BMX, ACKR1, HK2, PLA2G2A, NIBAN3, EREG, ITLN1, C1QC, C1QB, ADGRG3, TM4SF18, SELE, PLN, BMP4, TOP2A, PI16
